Source: Rummagene, which extracts columns of genes from supplementary tables. Genes are given as human symbols even where the study used another organism, and not in the table's order.

Genes (465): ACOXL, ACTN1, ADH1B, ADIRF, AHNAK2, AK1, ALDH1A1, ALDOA, ALPL, ANGPTL4, ANLN, ANPEP, ANXA2, ANXA5, AP2M1, APOL1, APOL6, AQP3, AQP4, AQP5, ARHGEF28, ARL4C, AZGP1, B2M, B3GNT6, BAMBI, BMP3, BST2, BTG2, C11orf96, C1QC, C1S, C1orf116, C4BPA, C8orf34, C9orf152, CACNA2D2, CALU, CCL20, CCM2, CCND1, CCT6A, CD109, CDH11, CDH3, CDK1, CDK4, CEP55, CES1, CFB, CFH, CFHR1, CFL1, CGNL1, CHMP4A, CHPF, CHST1, CKAP4, CKLF, CLDN1, CLDN18, CLDN2, CLIC3, CLIC5, CLU, CMTM3, COL11A1, COL17A1, COL1A1, COL1A2, COL3A1, COL6A3, COL8A1, CORO1C, COXFA4L3, CP, CPD, CPE, CPM, CRIP2, CRTAC1, CRYM, CST1, CST6, CTHRC1, CTSC, CTSE, CTSH, CX3CL1, CXCL1, CXCL5, CXCL6, CXCL8, CYB5A, CYBRD1, CYCS, CYP4B1, DAPK1, DBN1, DCBLD2, DDIT4, DKK1, DLC1, DMBT1, DNAJB11, DNER, DPYSL2, DPYSL3, DSG2, DSP, DST, DTYMK, DUOXA1, DYNC1H1, ECE1, ECT2, EGFR, EGLN3, EIF3B, EIF4EBP1, ELAPOR1, ENO1, EPHB6, ERO1A, FABP3, FAM177A1, FHL2, FKBP10, FN1, FNDC3B, FOLR1, FRMD6, FSCN1, FUCA2, FXYD5, G0S2, GALNT6, GBP2, GCLC, GDF15, GLG1, GPI, GSTA1, GUK1, H1-2, H1-3, H1-5, H2AC11, H2AC12, H2AC13, H2AC14, H2AC16, H2AC17, H2AC19, H2AJ, H2AZ1, H2BC11, H2BC12L, H2BC14, H2BC17, H2BC3, H2BC5, H3C1, H3C10, H3C13, H3C15, H3C2, H3C3, H4C1, H4C15, H4C4, HAVCR1, HBA2, HELLS, HIF1A, HJURP, HLA-A, HLA-B, HLA-C, HLA-E, HLA-G, HMGA1, HMGB2, HMGB3, HP, HPRT1, HSD17B6, HSP90B1, ID1, IDO1, IER3, IFI16, IFI27, IFI35, IFI44L, IFI6, IGFBP3, IGFBP6, IL32, INF2, INPP4B, IRAK1, IRF9, ISG15, ITGA2, ITGA3, ITGA6, ITGAV, ITGB1, ITGB3, ITGB4, ITGB5, ITGB8, ITPKA, JPT1, KCNN4, KIFC1, KPNA2, KRT17, KRT19, KRT20, KRT8, KRT80, LAMA3, LAMB1, LAMB3, LAMC2, LAMP2, LANCL2, LDHA, LGALS1, LGMN, LPXN, LRRK2, LSM5, LTF, LY6E, LYNX1, MALL, MAOA, MARCKS, MARVELD2, MCAM, MCM5, MELTF, METTL1, MFAP4, MGST1, MIF, MKI67, MMP1, MMP11, MMP12, MMP28, MMP9, MPHOSPH6, MS4A15, MSLN, MT1E, MT1X, MT2A, MTHFD1, MTUS1, MUC5B, MYBL2, MYC, MYH9, NAALADL2, NAMPT, NCAM2, NDNF, NDRG1, NDUFB11, NEDD8, NELL1, NEURL1B, NMD3, NME2, NPTX2, NR4A1, NRP1, NUPR1, NUSAP1, OAS1, OAS3, OCIAD2, OLFML3, P2RY6, P4HA1, P4HB, PALLD, PCDH7, PDLIM4, PDLIM7, PEBP4, PERP, PFKP, PGAM4, PGC, PGK1, PGM2L1, PHLDA1, PHLDA2, PIGR, PKIB, PKM, PLA2G10, PLA2G4F, PLAU, PLAUR, PLEK2, PLGRKT, PLIN2, PLK1, PLOD2, PLP2, PLSCR1, PLXNB3, PMEPA1, POSTN, PPIA, PPIAL4A, PPP1R14B, PRDX4, PRODH, PRSS12, PRSS2, PRSS23, PRSS3, PSMA5, PSMA6, PSMB1, PSMB9, PSME1, PSME2, PTPN13, PXDN, PYGB, PYGL, RAB11FIP2, RAB6B, RANBP1, RANGAP1, RBM3, RCN1, RCN3, RECQL4, RFC4, RHOBTB2, RHOC, RPL39L, RRM2, S100A1, S100A16, S100A2, SAA2, SC5D, SCARF1, SCD, SCGB1A1, SCGB3A2, SEC23A, SEC61G, SELENBP1, SELENOP, SEMA3A, SEMA3C, SERINC5, SERPINA3, SERPINE1, SERPINE2, SFRP2, SFTPA2, SFTPB, SFTPD, SH3PXD2B, SHISA3, SHROOM4, SLC16A3, SLC2A1, SLC34A2, SLC35A2, SLC39A8, SLC44A4, SLC6A3, SLC7A5, SLC9A7, SLCO2A1, SLITRK6, SLPI, SLURP2, SNX30, SNX6, SOD2, SOX7, SP110, SPATS2L, SPIDR, SPINK2, SPINT2, SPOCK1, SPON2, SPTB, SPTBN5, SPTSSB, SRPRB, SRPX2, STAT1, STC2, STEAP4, STMN1, STX1A, SUSD2, SYT12, SYT8, TACC3, TAP1, TAP2, TBX1, TCIM, TCN1, TGFBI, TGM2, THBS1, TIMP1, TK1, TMED10, TMEM125, TMEM184A, TMPRSS11E, TNC, TNFAIP2, TNFRSF10C, TNFRSF12A, TNFSF10, TNS4, TOP2A, TPI1, TPPP3, TRIM29, TRNP1, TSPAN1, TSPAN8, TTC9, TUBA4A, TUBB2A, TYMP, UBA1, UBD, UBE2C, UBE2E3, UBE2L6, UHRF1, UPP1, VCAN, VEGFA, VIM, VSTM2L, WARS1, WIF1, XAGE1A, YKT6, YWHAE, ZNF385B, ZYX
Column: 13402_2025_1143_MOESM17_ESM.xlsx-Table_S7A-Table_S7_Differentially_expressed_genes_DEGs_in_the_PD-L1_high-expression_group_vs_PD-L1_low-expression_group_in_distinct_compartments

Genes (161): ACTN1, ADAMDEC1, ADAMTS2, ADH1B, ADK, AEBP1, ALPG, ANTXR1, B2M, BGN, BST2, C1QC, C1R, C4BPA, C7, CALD1, CALR, CALU, CCL13, CD14, CFB, CFD, CHI3L1, CILP, COL10A1, COL11A1, COL12A1, COL1A1, COL1A2, COL3A1, COL4A1, COL4A2, COL5A1, COL5A2, COL6A1, COL6A2, COL6A3, CP, CRISPLD2, CST1, CST2, CTHRC1, CTRB1, CTSC, CTSK, CXCL6, CXCL9, CYP4B1, DERL3, EFHD2, EPHB1, EPSTI1, FBXO32, FCGR3A, FHL1, FKBP11, FN1, FOS, FSTL1, GDF15, GOLM1, GREM1, GUK1, H1-5, H2AC14, H2AC16, H2BC10, H2BC5, H2BC8, H3C10, H3C13, H3C2, H3C3, H3C7, H4C15, HSP90B1, HTRA1, HTRA3, IFI27, IFI44L, IFI6, IFITM1, IGFBP3, IGFBP5, INHBA, INMT, ISG15, ISLR, ITGB5, LAMB3, LGALS1, LUM, LY6E, MAGED1, MANF, MFAP4, MMP11, MMP12, MMP13, MMP14, MMP9, MSLN, MX1, MXRA5, MYL9, MZB1, NME1, OAS3, OLFML2B, OR5K4, P4HB, PABPC1L2A, PALLD, PCOLCE, PDLIM7, PGC, PIGR, PIM2, PKM, PLAU, POSTN, PPIC, PRDX4, PRRX1, PRSS2, PSMC3, RPN1, S100A2, SCGB3A1, SCGB3A2, SEC61G, SERPINF1, SERPINH1, SFRP2, SFRP4, SFTPB, SH3PXD2B, SMCO2, SPARC, SPATS2L, SPON2, SSR4, STAB1, STAT1, SULF1, TGFB3, THBS2, THY1, TIMP1, TIMP2, TMCO1, TMEM100, TPM1, TPM4, TXN, TYMP, UBD, VCAN, XAGE1A, XBP1, ZBTB7C
Column: 13402_2025_1143_MOESM17_ESM.xlsx-Table_S7B-Table_S7B_Differentially_expressed_genes_DEGs_in_the_PD-L1_high-expression_group_vs_PD-L1_low-expression_group_in_the_IM_compartment

Genes (198): ACTA2, ADAM12, ADAM19, ADAMDEC1, ADAMTS12, ADAMTS2, AEBP1, ALDH1A1, ANKH, ANTXR1, APP, BAMBI, BGN, C1R, C1S, C4BPA, CA2, CALD1, CCL18, CCL19, CCL21, CCL24, CCN1, CCN2, CCND1, CD248, CD52, CDH11, CERCAM, CES1, CFB, CHPF, CKAP4, CKB, COL10A1, COL11A1, COL12A1, COL18A1, COL1A1, COL1A2, COL3A1, COL4A1, COL4A2, COL5A1, COL5A2, COL6A1, COL6A2, COL6A3, COL8A1, CP, CRISPLD2, CSPG4, CST1, CST2, CTHRC1, CTSK, CTTN, CXCL13, CXCL6, CXCL9, CYP27A1, CYP4B1, DBN1, DCN, DERL3, DKK3, DPYSL3, EFEMP2, EGLN3, EMILIN1, ENPP2, FAT1, FBLN1, FBN3, FGFR1, FKBP10, FKBP11, FOS, FOSL2, FSCN1, FSTL1, GDF15, GJA1, GJB2, GPC1, GREM1, HAPLN3, HLA-DQB2, HLA-G, HTRA1, HTRA3, ICAM1, ID3, IFITM1, IGFBP3, IGFBP4, IGFBP5, IGFBP7, IL17RB, IL21R, IL32, ISLR, ITGA11, ITGA2, ITGAV, ITGB3, JDP2, KIAA1217, KRT20, KRT8, LAMA4, LAMB1, LAMB3, LAMP3, LIPA, LOXL1, LPL, LUM, MAGED1, MAP4K4, MCEMP1, MDK, MFAP2, MFGE8, MMP11, MMP12, MMP14, MMP2, MMP9, MRC1, MS4A7, MSR1, MT1E, MXRA5, MYL9, MZB1, NBL1, NDRG1, NECTIN2, NFATC1, NNMT, NOTCH3, OLFML2B, OR5K4, PALLD, PCOLCE, PCOLCE2, PDGFRB, PDLIM4, PFKP, PHETA1, PIGR, PKP2, PLVAP, PNPLA6, POSTN, PPARG, PRDM1, PRRX1, PRSS23, PRSS3, RASSF4, RCN3, RUFY4, S100A16, S100A2, SCGB3A2, SDC1, SELENOM, SEMA4D, SERPINF1, SERPINH1, SFRP2, SIGLEC10, SIGLEC15, SIK1, SLC47A1, SLC9B2, SPANXN3, SPARC, SPHK1, SPIB, SPON2, SULF1, TCIRG1, THBS2, THY1, TIMP1, TMEM119, TNC, TNFRSF9, TNIP1, TPM1, TREM1, UBD, VCAN, WNT5A, XAGE1A
Column: 13402_2025_1143_MOESM17_ESM.xlsx-Table_S7C-Table_S7C_Differentially_expressed_genes_DEGs_in_the_PD-L1_high-expression_group_vs_PD-L1_low-expression_group_in_the_MA_compartment

Paper: PMC12722276
